Paper: PMC5064967
Gene lists read by software from the paper's tables and supplementary files (Rummagene). Names were converted to human gene symbols, whatever the organism studied; row order is not kept.

Column: 13148_2016_272_MOESM5_ESM.xlsx-Table_S2-Table_S2_Methylation_values_of_CpG_probes_of_43_genes_from_the_folic_acid_and_one_carbon_metabolism_extracted_from_the_HM450k
Genes (41): FPGS, NOS1, FOLR3, MTHFS, PEMT, NOS3, MTR, CBS, MMUT, MGMT, MAT1A, GGH, AMD1, CUBN, MAT2A, CHKA, TYMS, FTCD, GAMT, PCYT1A, TRDMT1, ALDH1L1, FOLR1, MTHFD1L, SARDH, SLC19A1, MTRR, MTHFD2, FOLR2, DHFR, NAT1, AHCY, SHMT2, TCN2, BHMT2, CTH, SHMT1, MTHFR, MTHFD1, NOS2, BHMT

Column: 13148_2016_272_MOESM5_ESM.xlsx-Table_S3-Table_S3_Top_75_differentially_methylated_CpGs_investigated_by_HM450k_and_top_45_genes_selected_for_functional_gene_enrichment
Genes (43): SLC1A6, LDB2, PNLDC1, CC2D2A, TOR4A, NRP2, CCNI2, ROR1, PRKG1, YPEL4, R3HDML, NTF3, FBRSL1, PEAR1, SHANK2, FLYWCH1, C10orf120, UCN, ABAT, ENAH, SPMIP8, PRKN, PRDM10, LRFN1, STMN4, MTMR11, BMP4, KCTD16, SOX18, CYP4V2, SNED1, TENM4, KCNAB3, ARNT2, CPEB1, QRICH2, CNTNAP1, CAPZB, HEYL, MEDAG, GALNT2, PLCD4, SELENOM

Column: 13148_2016_272_MOESM5_ESM.xlsx-Table_S5-Table_S5_Highly_significant_differentially_methylated_CpGs_investigated_by_HM450k_based_on_p-value_0_001
Genes (128): MMP21, SOX18, RAB1B, SRPRB, PARP15, CHSY1, GPN2, GGT7, SIM1, HORMAD1, BLOC1S4, GRIN2D, JARID2, ITGA9, BFSP2, LYPLA1, DYNC1LI1, TNS3, YPEL4, NFIX, GPR62, SKI, ZNF385D, ADGRL2, HSD11B2, NEURL1, SCO1, FRZB, BMPER, UCMA, MIGA1, NTF3, POU3F3, STK25, FAT3, ASCL2, FBRSL1, ANXA4, CLIP4, ADAM30, MXD4, SRSF3, CHIT1, CCKBR, SNED1, AQP6, TMEM132C, TRIL, F12, LYPLA2, SBK1, MPP2, SEMA3A, AK8, KLF5, C10orf120, SHANK2, ABCA3, ZNF10, NBPF3, TEKTL1, ITPRIP, UCN, NXN, P3H2, ZIC2, SLCO1B3, SGSH, PGBD5, RNF122, NEGR1, GOLGA7B, CERS6, PCDHB3, GRIK5, FSCN1, ADAMTS9, WFDC5, GDPD5, ACVRL1, RGS17, SFRP5, EDIL3, LHFPL3, ZNF212, KIF11, GLI3, CNTNAP1, EDAR, COL1A1, GPR137B, ETNK2, IGFBP7, PRLHR, TBC1D13, MRPS17, WDR18, MICB, TRIM27, STOX2, HEPHL1, ARMH4, HIPK4, ATP8B4, FOXA1, TEAD1, UBTD2, HLX, DMRT3, ZNF609, LRAT, APOBEC1, GABARAP, TBR1, FSTL4, KLHL33, EN1, DENND2C, EPS15, NSMCE2, FA2H, KAT7, EFCAB14, SARM1, CLNK, ADRA2A, EMC1, GALNT17

Column: 13148_2016_272_MOESM5_ESM.xlsx-Table_S10-Table_S10_Primers_for_the_real-time_quantitative_PCR
Genes (6): SLC1A6, SPMIP8, ABAT, CNTNAP1, SOX18, SNED1
